Paper: PMC3128424
Gene lists read by software from the paper's tables and supplementary files (Rummagene). Names were converted to human gene symbols, whatever the organism studied; row order is not kept.

Column: v1.xml-Table_2-Circadian_Candidate_Gene
Genes (7): CRY1, CSNK1E, PER1, CLOCK, PER2, PER3, CRY2
